Gene lists read by software from the paper's tables and supplementary files (Rummagene). Names were converted to human gene symbols, whatever the organism studied; row order is not kept.

Genes (9): WNT5A, YBX1, WNT3, ADAM19, HMGB1, DDX20, CDH11, SDC1, ELF3
Column: fbioe-12-1331218.nxml-TABLE_3-Target

Paper: PMC10993706
